Source: Rummagene, which extracts columns of genes from supplementary tables. Genes are given as human symbols even where the study used another organism, and not in the table's order.

Genes (6): MSH5, BAG6, GPANK1, PRB3, C6orf47, CLIC1
Column: AAC.02503-18.nxml--Genotype
Caption: Supplemental file 2

Paper: PMC6591624
